Paper: PMC6276254
Gene lists read by software from the paper's tables and supplementary files (Rummagene). Names were converted to human gene symbols, whatever the organism studied; row order is not kept.

Column: 12864_2018_5265_MOESM4_ESM.xlsx-Arkusz3-NPC2
Caption: The key identified genes are among statistically significant genes in both analysis (Additional file **4**)  Table S4. Results of the identification of DEGs between groups I and II by DESeq 2 software and functional analysis with String software of identified DEGs after excluding one sample to obtain sex balance among groups. (XLSX 6539 kb)
Genes (29): ADAM19, C1QA, C1QC, CCDC88C, CENPF, CIRBP, CYGB, FNBP1, FRMD4B, GATM, HES1, HIP1R, HPS3, IGDCC4, MAGI3, MRC1, MS4A2, MYO1E, NCOA7, PCLO, PLK2, PLXND1, PRKCSH, PTPRC, RBPJ, SPARCL1, SRGAP2, STARD8, ZEB2

Column: 12864_2018_5265_MOESM1_ESM.xlsx-group_I_vs_group_II-Unnamed_19
Caption: study, we classified genes as differentially expressed when the fold change was > ± **1**  Table S1. Results of the identification of DEGs by DESeq 2 software of all comparisons. (XLSX 98 kb)
Genes (88): AACS, ABHD3, ACACA, ACLY, ALAS1, APPL2, ARVCF, ATL2, ATP6V1H, C1QA, C5AR1, CCDC88C, CEP128, COX7A2, CPXM2, CYB5B, CYGB, CYP2U1, DSPP, EMILIN2, F13A1, F3, FASN, FCER1G, FITM2, FOLR1, FRMD4B, GDE1, GFM1, GIMAP4, GLUL, H2AC6, HES1, HIP1R, HK1, HMGCS1, HSPH1, IL1RAP, KAT8, KIAA0930, KLHL31, ME1, MMD, MRAS, MRC1, MS4A2, MTSS1, MYO1E, NCOA7, NDUFA10, NDUFB8, NDUFS5, NEK4, NPC2, OTULINL, PCBD1, PCDH12, PDHX, PLK2, PLXND1, PPTC7, PRKCSH, PRKD2, PRPS1, PTPN6, PTPRC, RBP1, RGS1, RTN3, SCD, SLC1A3, SLC25A1, SLC33A1, SP110, SPARCL1, TAF4B, TCHP, TCP1, TCTN2, TMEM106A, UMPS, UQCRFS1, USP53, VAT1, VSIG4, ZEB1, ZFAND6, ZMAT1

Column: 12864_2018_5265_MOESM1_ESM.xlsx-group_III_vs_group_I-Unnamed_18
Caption: study, we classified genes as differentially expressed when the fold change was > ± **1**  Table S1. Results of the identification of DEGs by DESeq 2 software of all comparisons. (XLSX 98 kb)
Genes (12): AHR, ALDOC, C1QTNF6, CLMN, CYP2B6, HMMR, HOXC10, IRF1, PIGY, SH3BP2, TIPARP, UCP2

Column: 12864_2018_5265_MOESM1_ESM.xlsx-group_IV_vs_group_I-Unnamed_18
Caption: study, we classified genes as differentially expressed when the fold change was > ± **1**  Table S1. Results of the identification of DEGs by DESeq 2 software of all comparisons. (XLSX 98 kb)
Genes (109): AKAP12, ANKRD11, ANKRD13A, ANKRD24, ARG1, ARGLU1, ARHGAP30, AZGP1, BCAP29, C1QTNF9, C1orf35, CCDC47, CCDC93, CDK5RAP2, CDK9, CFAP184, CFAP53, CHD7, COL15A1, COL27A1, COX8A, DHX16, DMXL1, DZIP1L, EID1, ERC1, FAM32A, FBP2, FNBP1L, GDF11, GIMAP4, GKAP1, GNAI2, GOLM1, H3-3A, HDGFL2, HES1, HNRNPH3, HSPB6, IFT54, IKBKG, IRF2, JCAD, KIF3C, KLHL8, LAD1, LTO1, MAGI1, MAP4K4, MCC, MCF2L, MIA2, MPHOSPH8, MYH7B, MYH9, MYO1E, NOTCH4, NTN1, NUMA1, OCLN, OSMR, PAF1, PBLD, PCDH12, PDGFRB, PLCB4, PLK2, POLR1D, PPP2R1A, PRR5L, PSMB4, PTPN6, PTPRC, RCSD1, RDX, RNF214, RPS27, RRAGD, RTN3, SDC4, SERINC2, SLC25A1, SLC30A7, SLC5A6, SMARCA2, SMPDL3A, SOD2, SOX6, SP110, SP140L, SSR2, TAF4B, TBL2, TCHP, THYN1, TLN2, TMEM150C, TMEM169, TMEM183A, TRIM44, TUBB, UCP2, UGP2, UIMC1, ZEB1, ZFP91, ZNF366, ZNHIT6, ZRSR2

Column: 12864_2018_5265_MOESM1_ESM.xlsx-group_I_vs_group_II_III_IV-Unnamed_8
Caption: study, we classified genes as differentially expressed when the fold change was > ± **1**  Table S1. Results of the identification of DEGs by DESeq 2 software of all comparisons. (XLSX 98 kb)
Genes (143): AACS, ABL2, ACE, ADAMTS2, AFAP1L1, AKR1B1, ALAS1, ANKRD11, ANKRD13A, ANO3, APOA4, ARG1, ARVCF, ASCC3, ASPH, B4GALT1, BCAP29, BTD, C1QC, C5AR1, CAV2, CAVIN2, CCDC47, CD164, CEP128, CFAP53, CHD7, CIDEC, CLMN, COL15A1, COL27A1, COX15, CRY1, CSGALNACT1, CSPP1, CYGB, CYP2U1, DELE1, DNASE1, DSPP, EIF2B4, EIF4B, EPHA8, ERC1, FASN, FBRS, FILIP1, FITM2, FNBP1, FNBP1L, FOXRED2, G3BP1, GFM1, GIMAP4, GTPBP2, H2AC21, HES1, HID1, HIP1R, HMGCR, HMGCS1, HNRNPH3, HSPA13, HSPB6, HSPH1, IRF2, JCAD, KAT8, KIF3C, KLHL8, KRI1, KSR1, LCP2, LGR4, LRRC59, LTO1, MCC, MOGAT2, MPHOSPH8, MRPL18, MS4A2, MS4A7, MYH9, MYO1E, NCOA7, NDUFB8, NDUFS5, NFATC2, NTN1, NUMA1, OSMR, OTULINL, PAH, PCDH12, PDHX, PITRM1, PLCB4, POLR1D, POLR2I, PPP1R16B, PRKACB, PRR5L, PSMB4, RBM7, RGS1, RHOBTB1, RNF214, ROBO4, RPL14, RPS27, RRAGD, RTN3, SALL2, SDC4, SELPLG, SERPINH1, SH3BGRL2, SLC25A1, SNTB1, SOD2, SP100, SP110, SPARCL1, STX4, TAF4B, TBC1D20, TCHP, TLE3, TMEM150C, TOR3A, TRIM25, TSPYL2, UBE2N, UCP2, UMPS, UQCRQ, UTP4, VSIG4, ZBTB4, ZEB1, ZMAT1, ZNF664, ZNF821
